Paper: PMC8938519 (part 2 of 2)
Source: Rummagene, which extracts columns of genes from supplementary tables. Genes are given as human symbols even where the study used another organism, and not in the table's order.

Column: 41467_2022_29138_MOESM6_ESM.xlsx-Sheet7-gene
Caption: circRNAs. To this end, the ADAR1/2 mutants depleted of either editing activity only (DeAD mutants)**3**  Supplementary Data 3
Genes (874): ABCA13, ABCB10, ABCC1, ABCC4, ABHD2, ABL2, ACACA, ACAD11, ACBD6, ACOT9, ACSL3, ADCY6, AFAP1, AFG3L2, AGAP1, AGFG1, AGO2, AGO3, AGPAT5, AGTPBP1, AHCTF1, AHRR, AKAP13, ALDOA, ALG3, ALMS1, AMBRA1, AMOTL1, ANAPC1, ANKAR, ANKIB1, ANKLE2, ANKRD11, ANKRD13C, ANKRD17, ANKRD27, ANKRD33B, ANO10, ANO2, ANO6, ARB2A, AREL1, ARFGEF1, ARFGEF2, ARHGAP10, ARHGAP32, ARHGAP5, ARHGEF4, ARHGEF7, ARID5B, ARIH1, ARIH2, ARL3, ARMCX5-GPRASP2, ARMH3, ASAP2, ASB3, ASH1L, ASPH, ASS1, ASXL2, ATAD2B, ATE1, ATF1, ATF2, ATF6, ATG10, ATG7, ATM, ATP1B3, ATP2A2, ATP2B1, ATP6V0A1, ATP6V0A2, ATP6V1H, ATP9A, ATP9B, ATR, ATRX, B3GLCT, BACE2, BAIAP2L2, BARD1, BAZ1B, BBS4, BBS9, BCL2L13, BFAR, BIRC2, BIRC6, BMS1, BRD1, BRD4, BRF1, BRIP1, BRWD1, BTAF1, BTBD9, BZW2, C1QTNF3, C2CD5, CAMKMT, CANX, CAPRIN1, CARM1, CARNMT1, CASP2, CASP9, CBFA2T2, CBFB, CBL, CCAR2, CCDC137, CCDC18, CCDC40, CCDC77, CCNI, CCNY, CCSER2, CCT2, CCT4, CCT8, CD2AP, CDC42BPA, CDC6, CDC73, CDK12, CDK13, CDK7, CDK8, CDR2, CEP295, CEP55, CEP57L1, CEP63, CEP72, CERCAM, CERS6, CFAP44, CHD2, CHD6, CHD9, CHEK2, CHIC1, CLASP2, CLEC16A, CLIP1, CLIP4, CLNS1A, CLSPN, CLTC, CMTM4, CMTR1, CNKSR3, CNOT10, CNOT2, CNOT3, CNOT6, CNTROB, COG1, COG2, COL5A1, COP1, CORO7, COX5A, CPEB3, CPLANE1, CPS1, CPT1A, CRAMP1, CREBBP, CRK, CS, CSE1L, CSGALNACT1, CTCF, CTDP1, CTDSPL2, CTNNA1, CTPS1, CTPS2, CTTN, CUL2, CUX1, CYP51A1, DCAF17, DCAF6, DCAF7, DCTN5, DCUN1D4, DDB2, DDHD2, DDI2, DDX21, DDX50, DDX59, DENND1B, DENND4C, DENND5A, DENND5B, DGCR2, DGCR8, DGKD, DGKE, DHCR24, DHTKD1, DHX8, DIAPH3, DIDO1, DNA2, DNAH14, DNAJC16, DNASE2, DOCK1, DOCK5, DOCK7, DPH7, DPY19L4, DROSHA, DST, DSTYK, DTL, DYM, DYNC1LI2, DYNC2H1, DYNC2LI1, DYRK1A, EARS2, EHMT1, EIF2S2, EIF3D, EIF3E, EIF3M, EIF4G2, EIF4G3, ELAVL1, ELMOD3, EP400, EPB41, EPS15, ERCC2, ERCC6, ERCC6L2, ESYT2, ETF1, ETS1, EVI5, EXOC6, EXT2, EZR, FAF1, FAM135A, FANCA, FARP1, FARP2, FBXL4, FBXO11, FBXO31, FBXO7, FCHO2, FER, FGD1, FGD6, FGGY, FLNB, FMNL2, FNDC3B, FNTA, FOCAD, FOXJ3, FTO, FXR2, G3BP1, GALK2, GALNT2, GAN, GANC, GAPVD1, GCN1, GDA, GDI2, GFPT1, GIN1, GLB1, GLE1, GLG1, GLIS3, GLS, GMPS, GNAQ, GOLGA3, GOLPH3, GON4L, GOT2, GPATCH1, GPATCH2L, GPATCH3, GPD2, GPHRA, GPKOW, GPRC5A, GRB10, GREB1, GREB1L, GTF2A1, GTF3C1, GTPBP1, GUSB, HAUS4, HAUS6, HDAC1, HDAC4, HDAC8, HDGF, HDHD5, HEATR3, HEATR5A, HECW1, HELZ, HERC1, HERC2, HERC4, HGS, HIBADH, HKDC1, HLCS, HMBOX1, HMGCL, HMGCS1, HNRNPH1, HNRNPM, HOMER1, HP1BP3, HSD17B4, IBTK, IFI6, IFNGR2, IFT140, IGF1R, IKBKG, IL27RA, INO80, INSR, INTS10, INTS12, INTS2, INTS8, IPO11, IPO7, IPO9, IQGAP1, ITPKC, ITPR3, JADE2, JADE3, KANSL1L, KCNQ4, KDELR2, KDM1A, KDM1B, KDM4B, KDM4C, KDM5B, KDSR, KHDC4, KHDRBS1, KIAA0930, KIDINS220, KIF14, KIF1B, KIF21A, KIF23, KIF24, KIF26A, KLF17, KLHDC10, KLHDC4, KLHL2, KMT2C, KNTC1, KPNA1, L2HGDH, L3HYPDH, LARP1B, LARP4, LARP4B, LDAH, LDLRAD3, LDLRAP1, LHPP, LMBR1, LMF1, LMO7, LPGAT1, LRBA, LRP11, LRPPRC, LRRC40, LUC7L3, LUZP2, LYN, MACROH2A1, MAD1L1, MAEA, MAN1B1, MAN2A1, MAP2K4, MAP7, MAPDA, MARCHF6, MCCC2, MCM3AP, MCM8, MCPH1, MDH1, MED13L, MED6, MEF2A, MELK, MET, METRNL, MFN1, MFSD11, MGA, MIA2, MIB1, MIER2, MIGA1, MIGA2, MINDY3, MKLN1, MLLT3, MMP24, MOCOS, MPP3, MRI1, MRPL45, MRRF, MRS2, MSH3, MSH5, MSH6, MTCL2, MTERF4, MTHFD1, MTHFD1L, MTMR3, MTR, MTRF1, MTUS1, MYCBP2, MYO19, MYO5B, NARF, NARS2, NBAS, NCAPD2, NCAPH, NCK1, NCKAP1, NCOA4, NCOR1, NCOR2, NDC1, NDST1, NDUFAF7, NDUFS1, NDUFV2, NEK1, NELFB, NF1, NFIA, NFIX, NFX1, NIBAN2, NKD2, NLE1, NLRX1, NNT, NOM1, NOTCH2NLA, NPAT, NPEPL1, NPEPPS, NPHP4, NPLOC4, NR3C1, NRF1, NRXN3, NSD1, NSD2, NUP153, NUP160, NUP188, NUP214, NUP85, NUP98, NXN, OAS3, OBSCN, OBSL1, ODF2, OGA, OGDH, OLFM1, OPHN1, ORC2, ORC5, OSBPL1A, OSBPL2, OSBPL3, OSBPL9, OXCT1, OXSR1, PABPC1, PAIP2, PALB2, PAM, PAN3, PAPOLA, PARL, PARN, PARP12, PATL1, PCCB, PCID2, PCMTD1, PCNX1, PCNX2, PCSK6, PDE1A, PDE3A, PDGFA, PDHX, PDIA3, PDIA5, PDK1, PDLIM5, PDS5B, PDXK, PEX1, PEX13, PFKFB2, PHACTR2, PHF14, PHF20, PHF21A, PHF3, PHF8, PHKB, PHLDB2, PHLPP2, PHRF1, PICALM, PIEZO2, PIGK, PIK3C3, PIK3CB, PKM, PKN1, PKP4, PLEKHA1, PLXNA2, POC1B, PODXL2, POLA1, POLD3, POLE, POMT1, POU2F1, PPEF1, PPFIA3, PPHLN1, PPM1D, PPP1R12A, PPP1R13L, PPP2R3B, PPP6R3, PRDM10, PREX1, PRKAR2A, PRKCA, PRPF39, PRPSAP2, PRR14L, PRRC2B, PSMA4, PSME3IP1, PSPC1, PTAR1, PTEN, PTER, PTGFRN, PTK2, PTPN12, PTPN4, PTPN9, PTPRM, QSOX2, QTGAL, QTMAN, R3HCC1L, R3HDM1, RAB6A, RABGAP1L, RACK1, RANBP9, RAPGEF1, RAPGEF2, RARS1, RASAL2, RB1CC1, RBL1, RBM25, RBM6, RCOR1, RELB, RER1, RERE, REV1, RFC2, RFC4, RFWD3, RFX3, RGPD5, RGS3, RHOT1, RINT1, RNF13, RNF19A, RNF213, RNF216, RNF34, RNGTT, RNPS1, ROBO1, RPRD2, RREB1, RRM1, RSF1, RSL1D1, RTTN, RXRA, RYK, SAE1, SAFB, SAMD4A, SAP130, SBNO1, SBNO2, SCAMP1, SCAP, SCARB1, SCFD1, SCMH1, SCP2, SCRN1, SDAD1, SDCCAG8, SDHA, SEC16A, SEC23A, SEC24B, SEC31A, SEL1L3, SELENOI, SEPSECS, SEPTIN11, SF3B3, SFMBT1, SFMBT2, SH2D4A, SH3D19, SH3RF1, SHMT1, SIN3A, SLC11A2, SLC19A2, SLC25A13, SLC30A9, SLC33A1, SLC35A3, SLC35D4, SLC38A10, SLC39A8, SLC3A2, SLC6A3, SLC7A2, SLC7A6, SLF1, SMAD1, SMARCA2, SMARCA4, SMARCC1, SMG1, SMG6, SND1, SNTB2, SNX1, SNX5, SNX8, SOAT1, SPAG9, SPAST, SPEN, SPRED2, SRGAP2B, SSH2, ST7, STAG1, STAT3, STIL, STK3, STK39, STRN, STXBP4, STXBP5, SUCLA2, SUCLG2, SUN1, SUPT5H, SUSD1, SYNC, TAOK1, TAOK3, TARBP1, TARS1, TASP1, TBC1D1, TBC1D12, TBC1D13, TBC1D14, TBCD, TBPL1, TCF25, TDG, TDRD3, TEAD1, TECPR2, TERF2, TET2, TEX9, TFCP2, TFRC, THAP4, TIA1, TIAL1, TIMM23B, TIPARP, TJP1, TLK1, TLL1, TM9SF3, TMCC1, TMEM120B, TMEM181, TMEM245, TMEM248, TMEM39B, TMEM41B, TMEM67, TMOD3, TMX1, TNFRSF10A, TNPO3, TNS4, TOLLIP, TOM1L1, TOMM70, TOP2A, TOP6BL, TOPBP1, TPCN1, TPD52L2, TPM4, TRAF3, TRAM1, TRAP1, TRIM16, TRIM2, TRIM24, TRIM29, TRIM37, TRIM8, TRIO, TRIP12, TRIP4, TRMT61B, TRPM7, TSPAN15, TTBK2, TTC27, TTC3, TTC39C, TUBGCP3, TXLNG, TXNDC11, TYW1B, UBAP2, UBAP2L, UBE2D2, UBE2G1, UBE2W, UBE3C, UBE3D, UBR1, UBR2, UNC45A, UNKL, UQCC1, URB1, UROS, USO1, USP11, USP12, USP3, USP33, USP34, USP37, USP39, USP42, USP48, USP7, USP9X, UTP18, UXS1, VAPA, VAPB, VCL, VMP1, VPS13A, VPS35L, VPS37A, VPS45, VPS50, VRK2, WAPL, WDHD1, WDPCP, WDR13, WDR59, WDR62, WRN, WTIP, WWC3, XPNPEP3, XPO1, XPO5, XPR1, XRCC4, YEATS4, YME1L1, YTHDC2, YY1AP1, ZC3H14, ZCCHC14, ZDHHC11, ZEB1, ZFAT, ZFR, ZKSCAN1, ZMYM2, ZNF133, ZNF236, ZNF292, ZNF512, ZNF562, ZNF652, ZNF707, ZNFX1, ZSCAN25, ZSWIM5, ZYG11A, ZZZ3

Column: 41467_2022_29138_MOESM5_ESM.xlsx-circRNA_RCM-gene
Caption: ARcircs with ≥1 RCM locating in their flanking introns from the circRNA-Seq data (Fig. **2**)  Supplementary Data 2
Genes (866): AACS, AARS1, ABCA3, ABCC1, ABHD2, ABI1, ACAD9, ACOT7, ACOT9, ACSL3, ACTN4, ACTR3B, ADARB1, AEBP2, AFG3L2, AGAP1, AGAP3, AGFG1, AGK, AGO3, AGPS, AGRN, AHCTF1, AHRR, AHSA1, AKAP13, AKT2, ALAS1, ALDH3A2, ALDH7A1, AMOTL1, AMOTL2, ANAPC7, ANKH, ANKHD1, ANKIB1, ANKLE2, ANKRD11, ANKRD13C, ANKRD17, ANKRD18B, ANKRD27, ANTXR1, AOPEP, AP4E1, APP, ARFGAP2, ARHGAP10, ARHGAP21, ARHGAP23, ARHGAP32, ARHGEF10, ARHGEF10L, ARHGEF12, ARHGEF18, ARHGEF4, ARID4B, ARIH1, ARMC8, ARPC4, ARSL, ASAP1, ASCC3, ASH1L, ASPH, ASS1, ASXL2, ATE1, ATG2B, ATG7, ATM, ATP2C1, ATP7A, ATP9A, ATP9B, ATRX, ATXN10, ATXN2, ATXN7, AXIN1, AXL, AZIN1, B3GALNT2, BACE2, BAIAP2L2, BARD1, BAZ1A, BAZ1B, BBS9, BBX, BCAR3, BIRC2, BIRC6, BMP2K, BMP6, BMPR1A, BMPR2, BPTF, BRD1, BRF1, BRF2, BRWD1, BTAF1, BTBD10, BUB1B, BZW2, C19orf44, C2orf42, CABIN1, CACNA1B, CACTIN, CAMK2G, CAMSAP1, CAMTA1, CANX, CAPN2, CAPRIN1, CARS2, CCDC137, CCDC138, CCDC18, CCDC40, CCDC77, CCDC9, CCSER2, CDC14B, CDC25A, CDC42BPB, CDK10, CDK12, CDK17, CDK5RAP2, CDR2L, CELSR1, CEMIP2, CEP128, CEP192, CEP72, CEP85, CERK, CHAF1A, CHD2, CHD6, CHD7, CHEK2, CLASP1, CLASP2, CLEC16A, CLIP1, CLIP2, CLNS1A, CNKSR3, CNN2, CNOT1, CNOT2, CNOT6, COBL, COG2, COG6, COL5A1, COP1, COPA, CORO1C, CPLANE1, CPNE3, CPS1, CPT1A, CRCP, CRIM1, CSE1L, CSF2RA, CSGALNACT1, CSNK1E, CTBP2, CTC1, CTCF, CTNNA1, CTNNB1, CYP24A1, CYP51A1, DAG1, DAGLB, DAP3, DCAF17, DCBLD1, DCTN2, DCUN1D2, DDX10, DDX59, DEAF1, DENND5A, DEPDC1B, DGKD, DHTKD1, DHX34, DHX37, DHX8, DIAPH3, DLG1, DLG5, DMD, DMXL2, DNA2, DNAH14, DNAJA3, DNER, DNM2, DOCK5, DOT1L, DROSHA, DUSP16, DVL1, DYNC2H1, ECE1, ECHDC3, EDEM3, EHD2, EHMT1, EIF3M, ELL, ELMOD3, ELP3, ENGASE, ENOSF1, EPHA2, ERBB2, ERC1, ERCC2, ERCC6, ERI3, ERICH1, ESYT2, ETFA, ETNK1, EXOC3, EXOC6B, EXT2, FAF1, FAM114A2, FAM117B, FAM135A, FAM13B, FAM169A, FAM216A, FAM53B, FANCA, FANCL, FARP1, FARP2, FARS2, FAT1, FBLN1, FBXL2, FBXO11, FBXO4, FBXW8, FCHSD2, FCSK, FDFT1, FGGY, FIP1L1, FKBP5, FKBP8, FLCN, FLNB, FLVCR1, FNDC3B, FNIP1, FOCAD, FOXN2, FOXRED1, G3BP1, G3BP2, GALK2, GANAB, GCLM, GDA, GFM2, GIGYF2, GLE1, GLG1, GLOD4, GLS, GMPS, GNAQ, GNAS, GOLGA4, GOLM1, GOLPH3, GPATCH2, GPD2, GPR107, GPSM1, GRAMD4, GRB10, GREB1L, GSK3B, GSPT1, GTF2E1, GTF2E2, GTF2I, GTF3C2, HADHB, HAGH, HAT1, HAUS6, HDAC1, HDAC4, HDAC8, HDGF, HERC1, HERC2, HERC4, HGS, HLCS, HNRNPUL1, HOMER1, HP1BP3, HSDL2, HSPA9, HSPBAP1, HUWE1, IARS2, IBTK, IGF1R, IGF2R, IKBKG, IL20RB, ILF2, ILKAP, ILRUN, ING5, INO80, INTS3, INTS4, INTU, IP6K2, IPO11, IPO7, IPO9, IQCE, ISOC1, ITCH, ITGB5, ITPRID2, KANSL1, KAT6B, KATNAL1, KCNQ1, KCTD15, KDM1B, KDM3B, KDM4C, KDM5A, KHDC4, KHDRBS1, KIAA0753, KIAA1958, KIF15, KIF20B, KIF24, KIF26A, KLHDC10, KMT2C, KMT5A, LAMA5, LARP1B, LARP4, LARP4B, LEMD2, LIFR, LIMCH1, LIMK1, LMBR1, LMF1, LMNA, LRBA, LRCH3, LRP11, LRP5, LRPPRC, LRRC47, LRRK1, MAD1L1, MAEA, MAN1A2, MAN1B1, MAN2A1, MANBA, MAP2K4, MAP3K2, MAP3K5, MAPK1, MAPK8IP3, MATR3, MBTD1, MCCC2, MCTP2, MDN1, MED13, MEF2A, MEMO1, MET, METAP1, METTL8, MFN2, MFSD11, MGA, MGAT4B, MGAT5, MGAT5B, MGLL, MGRN1, MICU1, MID1, MIER2, MIPOL1, MKLN1, MLLT10, MLLT3, MOCOS, MON2, MRPL4, MSH3, MTCL2, MTDH, MTG1, MTHFD2L, MTR, MTRF1, MYBL2, MYCBP2, MYO19, MYO1E, NAA25, NAA35, NACC1, NACC2, NALCN, NAP1L4, NAPEPLD, NARF, NBAS, NDFIP2, NDST1, NDUFA10, NDUFS1, NEK6, NELFB, NETO2, NF1, NFATC1, NFATC3, NFE2L2, NFIC, NFX1, NHLRC2, NHS, NIBAN2, NIPBL, NIPSNAP3A, NKD2, NMT1, NOP58, NOPCHAP1, NOTCH3, NPEPL1, NPHP4, NPLOC4, NPR3, NR4A3, NRXN3, NT5DC3, NUDC, NUP155, NUP160, NUP54, NUP98, NXN, ODC1, OGDH, OMA1, OSBPL1A, OXCT1, OXNAD1, OXSR1, P4HA3, PALLD, PALM, PALS1, PAN3, PAPSS1, PARD3, PARP8, PASD1, PASK, PATL1, PCCB, PCID2, PCSK6, PDE10A, PDE3A, PDHX, PDIA4, PDIA5, PDS5B, PDXK, PEX13, PFKFB4, PHAX, PHF21A, PHF8, PHKB, PHLPP2, PHRF1, PI4KB, PIAS1, PICALM, PIF1, PIK3C2B, PINX1, PIP5K1A, PITPNB, PKN2, PLCD3, PLCL2, PLEKHM1, PLEKHM2, PMS1, PNPLA3, PODXL2, POFUT3, POLA1, POLD1, POLE2, POLI, POLQ, POLR3A, POM121, PPEF1, PPHLN1, PPM1D, PPP2CA, PPP2CB, PPP2R3B, PPP3CC, PPP6R2, PPP6R3, PRC1, PRDM11, PRIM2, PRKAA1, PRKACB, PRKAR1B, PRKAR2A, PRKCA, PRKCI, PRKCZ, PRMT3, PRPF6, PRPS2, PRPSAP2, PRR14L, PRR5L, PRRC2B, PSD3, PSMB1, PSMD5, PTBP3, PTGES3, PTGR1, PTK2, PTPN14, PTPN9, PTPRA, PTPRM, PUM2, PUS7, PXDC1, QTGAL, R3HDM1, RAB11FIP1, RAB23, RAB6A, RABGAP1, RABGAP1L, RABGEF1, RALGAPA1, RANBP2, RANBP9, RANGAP1, RASA2, RASAL2, RBL1, RBM33, RBM5, RC3H2, RCC2, RDH13, RER1, RERE, REV1, REV3L, RFWD3, RFXANK, RHOT1, RIC8B, RICTOR, RIPK1, RNF111, RNF114, RNF121, RNF13, RNF169, RNF170, RNF19B, RNF214, RNF4, RPS6KC1, RPTOR, RSBN1L, RSPO3, RUVBL1, RYK, SAE1, SAFB, SAMD4A, SAV1, SBF2, SBNO2, SCAF11, SCAF8, SCCPDH, SCFD1, SCMH1, SCRN1, SDK1, SEMA3C, SEMA4B, SEMA4C, SENP1, SETBP1, SETD1B, SETD2, SETD7, SETDB1, SFMBT2, SGPL1, SIPA1L3, SKP1, SLC12A6, SLC25A16, SLC25A24, SLC25A25, SLC2A13, SLC30A9, SLC33A1, SLC36A1, SLC37A3, SLC38A1, SLC38A10, SLC3A2, SLC4A7, SLC7A6, SLC9D1, SLCO3A1, SMARCA5, SMARCC1, SMOC1, SMYD3, SND1, SNX13, SOAT1, SOCS7, SOX13, SP3, SPAG5, SPATS2, SPG21, SPG7, SPINDOC, SPRED2, SPTAN1, SRFBP1, SRGAP1, SRSF5, ST7, ST7L, STAG1, STARD7, STAT5B, STAU2, STIL, STK35, STX17, STX6, STXBP4, SUN1, SYNC, SYNE1, SYNRG, TADA2A, TAF12, TAF2, TAMALIN, TAMM41, TANC1, TARBP1, TARS1, TARS2, TAX1BP1, TBC1D22A, TBCD, TCF25, TCF3, TCFL5, TEAD1, TEX10, TFRC, TGFB1, TGFBR2, THADA, THAP4, THOC6, THSD1, TIA1, TIMMDC1, TKT, TLCD4, TLL1, TM7SF3, TM9SF3, TMCC1, TMEM120B, TMEM128, TMEM181, TMEM184B, TMEM209, TMEM245, TMEM248, TMTC1, TMX1, TMX4, TNK2, TNKS2, TOM1L1, TOR3A, TPM4, TPST1, TRA2B, TRAF2, TRAF3, TRAM1, TRAP1, TRAPPC10, TRIM16, TRIM24, TRIM33, TRIM35, TRIM37, TRIM8, TRIO, TRIP12, TRNT1, TRRAP, TSC2, TSN, TTC13, TTC28, TTC3, TTL, TUBGCP4, TUSC3, TUT4, TVP23C, TXNDC11, TXNRD1, UBA2, UBAC1, UBAP2, UBASH3B, UBE2D2, UBE2J2, UBE2Q2, UBE3D, UBQLN1, UBR3, UBR5, UCK2, UGGT1, UHRF1, UHRF2, UNC13D, UPF2, UQCRC2, USP14, USP22, USP25, USP3, USP33, USP54, UTP18, UTP6, UTRN, UXS1, VANGL1, VAPA, VAPB, VCL, VDAC1, VDAC3, VPS13B, VRK2, VWA5A, WAC, WARS1, WDPCP, WDR37, WDR4, WDR43, WDR5, WDR59, WDR62, WNK1, WSB1, WTIP, XPO1, XPO5, XPO6, XRN2, XYLT1, YIPF6, YME1L1, YY1AP1, ZC3H14, ZC3H3, ZC3HC1, ZCCHC14, ZCCHC2, ZCCHC7, ZEB1, ZFAND1, ZFAND6, ZFC3H1, ZFHX3, ZFR, ZKSCAN1, ZMYM4, ZNF148, ZNF236, ZNF282, ZNF292, ZNF410, ZNF445, ZNF512, ZNF585B, ZNF652, ZNF717, ZNF84, ZP3, ZSCAN25, ZSCAN26, ZSWIM6, ZXDC, ZYG11A, ZZEF1

Column: 41467_2022_29138_MOESM7_ESM.xlsx-RBPmap_result_circRNA_numbers-RBP
Caption: editing sites (±10 nt) and analysed RBP binding motifs before and after editing using RBPmap**4**  Supplementary Data 4
Genes (131): A1CF, ANKHD1, BOLL, CELF1, CELF4, CELF5, CELF6, CNOT4, CPEB1, CPEB2, CPEB4, DAZ3, DAZAP1, EIF4G2, ELAVL4, ENOX1, ESRP1, ESRP2, EWSR1, FMR1, FUBP1, FUBP3, FUS, FXR1, FXR2, G3BP2, HNRNPA0, HNRNPA1, HNRNPA1L2, HNRNPA2B1, HNRNPC, HNRNPCL1, HNRNPD, HNRNPDL, HNRNPF, HNRNPH1, HNRNPH2, HNRNPK, HNRNPL, HNRNPLL, HNRNPM, HNRNPU, IGF2BP1, IGF2BP2, IGF2BP3, ILF2, KHDRBS1, KHDRBS2, KHDRBS3, KHSRP, LIN28A, MATR3, MBNL1, MSI1, NOVA1, NUP42, PABPC1, PABPC3, PABPC4, PABPC5, PABPN1, PABPN1L, PCBP1, PCBP2, PCBP3, PCBP4, PPRC1, PRR3, PTBP1, PTBP3, PUF60, PUM1, PUM2, QKI, RALY, RBFOX1, RBFOX2, RBFOX3, RBM15B, RBM22, RBM23, RBM24, RBM25, RBM28, RBM3, RBM38, RBM4, RBM41, RBM42, RBM45, RBM46, RBM47, RBM4B, RBM5, RBM6, RBM8A, RBMS1, RBMS2, RBMS3, RC3H1, SAMD4A, SART3, SF1, SFPQ, SNRNP70, SNRPA, SRSF1, SRSF10, SRSF11, SRSF2, SRSF4, SRSF5, SRSF7, SRSF8, SRSF9, TAF15, TARDBP, TIA1, TRA2A, TRNAU1AP, TUT1, U2AF2, UNK, YBX1, YBX2, ZC3H10, ZC3H14, ZCRB1, ZFP36, ZNF326, ZNF638
